Paper: PMC4462179
Source: Rummagene, which extracts columns of genes from supplementary tables. Genes are given as human symbols even where the study used another organism, and not in the table's order.

Column: 13567_2015_201_MOESM2_ESM.docx-0-Target_gene
Genes (15): ACTB CCL20 CXCL8 IL17C IL17RA IL25 LY96 NOD1 NOD2 PPIA TLR1 TLR2 TLR4 TLR5 TLR6
